Gene lists read by software from the paper's tables and supplementary files (Rummagene). Names were converted to human gene symbols, whatever the organism studied; row order is not kept.

Genes (1555): WDR20, TMEM14C, ETHE1, NDUFAF7, SERPINB1, NRG1, ASB1, SOD2, TADA3, RPS12, GNAI3, OAZ2, RGS19, NBDY, CTDSPL, PCBP2, PMS1, ATP2C1, RTL8B, RYBP, TLE1, GARS1, PSMD6, TTPAL, U2SURP, UFL1, MICOS13, PABPC1, NCKAP1, RAB5C, MOXD1, PPFIA1, SPC25, SPRYD7, NFKB2, IRF2BPL, MYBL1, YES1, LIPA, SCNM1, DNAJB1, ATP6V0E1, SLC35F6, TLCD1, RELCH, COPS2, IRS1, CCDC184, UQCR10, IK, PPP6R3, ANKRD50, DSTYK, COPS7B, PURA, DCPS, FAM234B, MLKL, SKI, SHISA5, PRRT3, SECISBP2L, RNF8, UBL3, PLAT, ATRAID, CDT1, ECH1, MGME1, TIMM17A, PSMA1, POFUT1, DOCK9, RPS4X, MCM3, PGPEP1, FAM53C, RAB3GAP2, EIF3D, IKBIP, PIGG, IST1, RITA1, IL1RAP, WIPF1, CBX3, VPS33B, REEP4, FMNL3, PDCL3, SPAST, DDX50, SUSD6, PSG5, AP3D1, UBE2H, LPIN1, ARL15, CEP170B, LARS2, SNPH, RAP2B, MORN4, STK4, DCPH1, GAA, CEBPB, SESN2, SHLD3, TSN, CALM1, CDC23, TGM2, DOCK4, PALLD, CADM1, SRSF1, ABCB7, SLIRP, ZCCHC2, GLS, ASH1L, MT-CO2, DCTN2, TLN2, RAB3GAP1, ARMC10, CAVIN1, CCDC191, MLF2, ARPC5, ITPKA, CD55, RRM2B, NCEH1, NHLRC2, SSRP1, CSTA, RPS15A, RTL8C, TBC1D22B, TMEM51, STX3, ZBED3, UBE2Q1, RNF145, CHERP, C1orf21, KRCC1, BIRC2, LUC7L3, LIG3, COXFA4L3, KMT2C, PNMA2, C19orf47, UQCRC2, SLMAP, ARCN1, DIAPH2, RPL12, THEM4, KCNAB2, PSMA5, PLPP2, XRN1, FAM120A, JUND, HYLS1, PIGH, PPP1R21, QKI, ATP6V0D1, SCFD1, DPCD, ZRANB3, STX10, FKBP10, BACE1, GIGYF2, MCTP1, PMPCB, NOL9, INTS10, FAM193A, ARMCX3, MAP3K1, DHX15, VAT1, S1PR1, PTPRR, FNIP1, LAMTOR1, PCSK7, HNRNPA1, LAS1L, KAT8, NR2F1, TARS1, SIMC1, ACVR1B, TAF9, RPL29, DPH3, MINDY2, TLCD5, ANXA11, NMRAL1, PMAIP1, FANCC, CAV1, FERMT2, TIMM22, DEXI, RNF126, BAMBI, KLHDC10, GINS4, EIF3F, DYNC1LI1, RRAGA, PLBD2, DCAF10, KPNA3, PGD, KCTD13, PRKAR2A, DYNLL1, ATXN10, RBBP6, CAMLG, DCTN3, DRAM2, VPS25, NAPB, SMAD4, KMT5C, NIPSNAP2, ADCY9, MAP1S, DBF4, PIK3CA, YTHDF1, JMY, TRMU, GINS3, UBE2T, RNF114, SEC11C, CTSC, GCC2, ESF1, SIGMAR1, NIF3L1, PERP, BLOC1S1, SREK1, RUNDC1, DDX41, VASP, ARFGAP3, NBEA, GRN, PHTF2, GINS1, BRCC3, RPL36A, ARMC6, RBCK1, TNNT1, MON1A, OAZ1, INHBA, CDK10, MT-ND2, MEST, NFIX, SMPD4, ADAM10, RPS20, KLF6, SIRAL2, SSBP1, PPP2R5A, PAQR7, DGKA, SMAD5, FABP5, EHD1, ZNF766, ARRB2, DSN1, NKTR, STK25, ZNF462, ANKRD42, AP4S1, TMED9, SLC2A3, STXBP5, XRRA1, POLI, DPP9, MCM7, DSTN, SEPTIN6, TWNK, MYCBP, NEK1, POLE4, NUB1, ZNFX1, CYTH2, ZNF182, NFYB, GCNT3, MFN2, ZHX3, GRAMD1C, NTRK3, HSPA5, FTL, ANKRD10, PHLDA1, DENND4A, MANF, MLX, GTF3C3, PCF11, RPL22L1, RPS6KB1, PTRH2, ZFAND5, CELF1, NEK6, AMMECR1, FAF1, DIPK1A, CSNK1E, PRMT3, JUN, TGFA, EPHA4, G3BP1, PRDM10, SPRING1, USP16, HIRIP3, CLP1, IL17RA, PARP2, TBCA, EWSR1, MYCL, PPP1R3C, KIF4A, SLC17A9, FNBP1L, ARHGAP23, WIPF2, FUS, NAA38, SETX, C6orf120, NFAT5, ZFAND3, CLDN15, DDX20, CHMP3, HNRNPUL1, STRN3, SYCP2, TTL, BDH2, VIRMA, BNIP3L, ACTR8, SLC2A13, DAZAP2, FBXO45, PCMT1, MRAS, STAP2, BUB1B, NRF1, PSMD14, RAB11FIP2, AKR7A2, ZBTB38, NOLC1, DNAAF5, RNPC3, CKS1B, TYW3, YWHAG, PRKCE, PIGW, TFG, GTF3C2, UBN1, S100A6, MED10, TPP1, CEMIP2, PUS10, COMT, CIAO2B, MT1X, TMEM126A, COX4I1, CNPPD1, TMEM131, SMIM29, APEH, COQ7, CBLL1, SCARB2, BMPER, ENKD1, CARNMT1, NAV3, MTOR, ETFA, CTNNB1, LRRFIP2, RBBP5, COX17, FAM91A1, NARF, NUDT9, INPP1, EIF5, FAM120C, SUMO1, MLLT3, UTP18, SVIP, FAM174C, PTPRF, WDR13, GLI1, NFIC, SOX12, ATP2B1, TMEM143, KGD4, ZNF799, FGF1, EMC3, STEAP3, ZNF3, COL27A1, STAU1, SHQ1, MTMR12, GLMN, ZFP82, S100A13, CDC73, NUDT21, ORC1, RNF181, PSMD12, JAZF1, ARFGAP1, H4C8, RNF182, NDUFA1, MYC, PTPRD, SINHCAF, ZNF575, ELP5, LARP6, SLC16A3, ESPL1, IFNAR2, NOP58, COPS3, CACNG6, PDSS2, NSMCE4A, NCBP2, C5orf24, FAM222B, ARF4, SNX6, ZNF436, NUP54, PRPF31, STXBP3, ADD2, ZNF862, SKIL, TAF1D, DCAF17, TPRG1L, CDKN2C, INPP4B, REEP5, UNK, PDAP1, IFITM2, TWF1, ZXDB, TGFB1, SLC18A3, DGCR6L, POLE3, USP14, EXOSC10, RAB3IP, SPAG7, OGFOD1, GTF2F2, GART, PPIP5K2, AFAP1L2, ST3GAL4, MVP, SNAP23, CCDC102A, INPP5K, CDKN1C, NUBP2, BTBD8, TCEA1, CAMSAP2, FGGY, SRPK1, RPL14, DKK1, EIF2B3, NUDT11, SMAD2, ABCC5, NFE2L2, ATP6V1A, EVI2B, DDX23, SLC50A1, MTLN, GLTP, XPC, HLA-B, PLK2, TBC1D12, TRIP4, HJURP, ATP5MJ, PTRHD1, ACVR2B, SNX8, TRO, SLC2A4RG, ADRM1, MTHFD2L, TMOD2, RELA, FPGT, MEGF8, SOX4, RPL5, CHCHD2, RPS29, LMLN, LIAS, NOMO1, HDIP1, R3HDM2, PEX5L, DDHD1, ACAD9, BTBD6, TNIP1, ZNF34, SUMO2, VPS53, GNAI2, DDX51, LRRC45, PHKA1, POP4, PSMA3, LRP8, ABHD17B, NOB1, TFAM, NENF, PTMA, PPIL4, PBDC1, YEATS2, ACSS2, SEC14L1, RNF2, MED13L, WDPCP, SF3B3, MICU2, NDUFS6, SOS2, CAPNS1, PDCD7, TDRP, HERPUD2, IL1RAPL1, ARMCX2, NSMCE2, WDR36, MAEA, ARHGAP29, PRPF4, USP13, DAP, SMAP1, RCAN1, TBCEL, RPL32, CBX4, ZKSCAN1, VGLL3, WASHC3, ZBTB44, FAS, PNPLA4, HEMK2, TUBB2A, STX16, HELLS, BTBD9, SSNA1, SGMS2, SNX13, MECP2, RBM45, TRNAU1AP, SEC22C, CAMK4, DGKE, NAA50, KIRREL3, DDX1, SOCS2, CHMP5, AKR1A1, POLR3A, PPIG, B4GALNT1, HEMK1, APTX, TNKS, ELP1, MAST4, VPS8, CAVIN2, MAP4K3, CLPX, OGT, GATB, APPL1, ULK1, FLYWCH1, PALM2AKAP2, MATN2, C3orf18, ST3GAL6, CD320, CMPK1, CNOT8, ATPAF1, UTP14A, DDX3X, TMEM167A, SLC4A4, RPS27L, DHX57, DLC1, SDC4, RHOC, TAX1BP1, GPRC5B, GEMIN4, ZNF451, SRRM2, LGALS3, NUP214, UQCC5, IP6K1, KLC1, SLC15A4, ZNF780B, STMN3, LRRC57, H6PD, EED, POLR1C, RBM26, WDR5B, NEDD4, NAXE, THUMPD1, MLXIP, RUSC1, TUBD1, RPAP2, SUMO3, FSTL1, RCC2, TTC39B, COX14, INTS8, LYSMD2, SEC63, MRPS25, STAM2, ZNF12, NDUFS3, KLHL5, RPF1, USP42, BPTF, EXOC6, DCTD, MARCKS, PIP4K2A, BRD10, RMDN3, ORC4, CD70, NUP160, HELZ2, GTF2H3, EHMT1, SMPD1, FBXO31, PTPRB, TPRKB, NPM3, CCNL1, SNRPF, TERF1, EFNB2, NR1H2, COPS8, PMEPA1, WASL, GRPEL2, MAGT1, ZNF644, RPL3, DUSP18, RBM39, RAB8B, EXOSC7, TRIAP1, MIMS2, OXNAD1, TUFT1, ZNF426, C10orf88, TTC38, MXD1, ZFYVE1, JPT2, LACTB2, UBA52, CDV3, YIPF6, ERP29, DNTTIP1, NSA2, CUL2, HLX, MUL1, MT-ND6, DUSP28, RBMX2, IGBP1, TRPM4, NEGR1, MTCH2, PHACTR2, PLK4, SERPINE1, ANKFY1, CD9, ASXL1, SLC26A11, ALKBH7, RGS9BP, IGFBP4, LUZP1, MTMR2, ULBP1, CUBN, YWHAB, MT-ND4, NAMPT, PRR5L, LZIC, ETV5, RAD1, RPS14, UBE2B, HNRNPA2B1, ESCO2, FLOT2, PNRC1, ADSL, GSS, NDUFB11, RPL23, ZNF594, FIS1, MED19, EXOSC3, HADHA, ETFBKMT, RTN4R, DYNLRB1, DHX38, DOK1, TMEM218, PFN2, TOP3A, MT-ND4L, SEC13, MRS2, RGS17, ABCD3, PGP, XPO6, APEX1, TRPM7, NPTN, RPL7L1, GLRX3, CAT, PTP4A2, XRCC4, DAB2IP, SSX2IP, RSRP1, LDHA, BORCS7, THNSL2, U2AF2, TMEM254, ANXA2, TCF25, C1orf174, RPL6, SH3RF2, ARHGAP22, COLGALT2, DNMT1, STT3B, HCFC1R1, GALK2, SPEN, CCNYL1, ZBTB8A, LDHB, RPL8, ZYG11B, ITGA3, SLC17A7, SRSF7, SUCLG2, SLC20A1, COPB2, TMEM107, MRPL40, IFT70A, LIFR, EEF1E1, SETD3, TRIM4, MCCC1, ACCS, MTPN, RFC4, HTATSF1, CMSS1, KCTD21, SPCS1, HSPD1, SLC33A2, FZD2, TRIM24, MAGED1, CNOT11, EPC1, KIF1C, BCKDHB, CDCA3, RBM25, PRPF40A, URB1, UTP25, WRAP73, RBX1, CHRDL1, LAYN, CISD2, ZNF597, ARRB1, SFXN4, RBM4B, BRAT1, PTPN18, EIF4EBP2, CYB5B, RAC2, RPS3A, HSBP1, NFKBIB, WSB2, KLHL7, TANK, MSH3, DNMT3A, B4GALNT4, TULP4, SBDS, COQ2, COQ5, HIPK2, PPP1R14B, ABHD17A, BCOR, RHOQ, PRRC1, KRR1, TMEM87B, SELENOM, GPR176, PREX1, GLDN, PHF14, PIM1, TRMT1, RAB1A, DDHD2, UCHL3, VCPIP1, MICALL2, NRDC, GPR137, H2AC6, FRMD4A, STAC, IQSEC2, TRA2A, DCAKD, PTTG1IP, SEC62, MPZL1, TMEM267, ADAM17, OSTC, ADO, PDE9A, EIF2S2, PISD, LIG4, MAN1A2, SHISA4, NOL6, AKR1B1, PIGBOS1, PPARD, BBS2, ME3, UQCC1, FBXO25, RPL26, EIF3E, HBS1L, AJUBA, ZFAND2A, PKN2, PUM2, RBM12, SMYD4, NOL4L, SCAF11, NDUFA3, TM4SF18, CENPF, DHDDS, DDX10, NAT10, SRR, RPL35A, COX6A1, GFM1, MBD4, WDR3, AKAP7, VPS54, MPP1, GFOD2, PDLIM1, NMNAT2, SFXN1, AMOTL2, PSME4, ENTREP3, EPN1, GMDS, UHMK1, DDX56, RND3, FECH, PTK2, SMCHD1, RP9, GRB10, MAST2, COQ9, DBP, ZC3H18, CTPS1, NKIRAS2, RNF115, PAWR, RCHY1, PKM, ENAH, MED29, SUMF1, DLGAP5, RBM12B, PSMG3, RASAL2, PPAT, FANCD2, CEP68, PPP1CB, IQCE, PTGER4, TMSB4X, SC5D, RUNDC3B, WASF2, JARID2, JMJD1C, GSDME, YBX1, LTAP1, TMEM183A, YME1L1, CAV2, ADISSP, RIN1, DGCR6, RABAC1, SFN, ATXN7L3B, SAE1, NAA35, MROH8, DAXX, APOL1, POLR3GL, PPP1CC, SLITRK5, ZNHIT2, SARS1, TTC27, TTBK2, ANKRD27, LHFPL6, DPY19L3, PSMB4, POLR2F, RPLP1, UFSP1, SF1, IDI1, VDAC2, EIF4A3, SRP9, NET1, ATP5MG, EPAS1, MRPS31, OXA1L, APH1A, MTG1, ANP32B, MAP4, EMP1, CDK17, ABHD4, JMJD6, NOM1, B4GALT4, KRT80, RPL11, IQSEC1, TMEM184B, GPATCH8, PPT1, ZFHX3, RTP4, SLC27A1, WAPL, LSM7, FADS3, PAPSS2, PDGFC, NIPSNAP1, PSMD11, TANC2, RPL39L, EIF3H, RPN2, EIF4E, MRPL21, ABI1, ADI1, ELAC2, PHGDH, ATL3, BLZF1, MKRN2, DNAJB14, MSI2, SDF2, CBX1, EBPL, RNASEH1, SAR1B, AMFR, PGM2, CDR2, YIPF5, SERGEF, BCL2L1, DHX36, GALT, SPG21, MET, LCOR, NUP85, PPP1R12A, PGK1, SRP68, CTSH, ANXA7, SACM1L, DHRS4L2, ZNF195, SH3PXD2B, QDPR, PPIH, WAC, GTF3C1, PGRMC2, WTIP, ZC3H7B, TEAD1, KLHL27, IFI27L2, DUSP6, SRPX, PNPLA6, MYDGF, RC3H1, RAB12, TLE3, SLC35E3, MRE11, SYNE2, AAK1, ATP5PD, PLEKHN1, PTPN14, MOB4, PLBD1, CD14, TOMM22, SLC35F5, BCL2L13, TOPORS, MIEN1, IRGQ, PDP1, SERINC2, NR2C2AP, BLOC1S4, NKX3-2, SLC38A2, HADHB, AFDN, THOC5, BIN1, DGKQ, WDR33, MKNK2, ALDH9A1, VPS37C, CBR4, PPARG, SPIN4, MFN1, ICE1, CLDN12, MRPS21, FBXO34, ZNF384, TP53, RAB2A, PITPNC1, MAD2L1BP, KDM4A, LARP7, CAPN2, RNF20, TMBIM6, RPS27A, SYT1, TIA1, FSAF1, UBE2G1, DNM1L, SAMM50, MED23, LRCH3, DDX42, MRPL16, GYG1, GATA3, L2HGDH, SMG1, DAD1, SLC12A2, PIP5K1A, TSPAN17, FLNA, CSTF2, LEMD2, BIRC5, STYK1, THYN1, BCL11B, WRN, TPD52L1, NF1, ZNF180, SREK1IP1, MAP3K13, TIPARP, INF2, ALPK2, TCEAL9, FARP1, ZNF280C, DENND4C, UBA1, HDGFL2, RRP1B, SET, CNPY3, ZFX, DZIP1L, SNRPE, CHST2, DYNC2H1, RPN1, POLR1F, CDK19, CLMP, ADGRL1, GMNN, KATNA1, MRPS26, HCCS, ABHD12, ADGRG1, ATOX1, CCDC82, RAB27B, FXR2, MORF4L2, RPS10, UBXN1, ARHGAP32, B2M, ORMDL1, EPS15L1, SSR2, APP, FHL3, FUOM, ARPP19, NAT9, NPM1, NPC2, EXOC4, DISP1, CCNJL, DCAF5, ZMIZ2, ODC1, CLN8, DNAJC2, PTEN, DNAJC18, ORC5, MRPS23, RNMT, NDUFAF8, ZNF33A, GAS6, NAP1L1, CAPN5, FOXC2, DDX46, PIK3R1, IPO9, CPSF6, BECN1, CMAS, BTBD3, FOXC1, UBAP2L, NT5C, PSAT1, APAF1, RIOK1, CAP1, BRD4, C8orf76, AFG3L2, TCAIM, LLPH, GDNF, ENOSF1, PLEKHA5, IFRD1, ASAP1, SGK1, BOD1, IGF2BP2, SNRPB2, SHC1, RALA, DTYMK, MED24, TBKBP1, DDX5, MAML2, RCAN3, NR2F6, ACTB, DLG4, TMED7, FOXRED2, EARS2, NDUFS5, KPTN, MCM5, SLFN5, SPR, OSBPL10, GYPC, ACTR1A, MTRES1, TXK, PTK2B, DCAF7, SH2D4A, HSPA12A, RBM5, PDE1C, NBPF1, IFT52, ACTG1, CCDC138, SPOP, ZNF526, PKP3, SERPINB6, ZNF780A, ABHD10, PACS2, ARF3, AP4M1, GALC, GET3, ZNF79, PPP1R8, GOLGA4, MAP7D3, PRC1, CAB39, CDADC1, SLC39A13, CACUL1, CD63, ZNF544, GPRASP2, APOL6, TOMM70, MON1B, TPR, SDK1, CCDC8, STK32C, B4GAT1, ZNF226, YLPM1, TOP1MT, TNS3, MAPKBP1, ERCC6L, ANPEP, NRP1, HOXC6, ZNF675, RPLP0, SLC25A5, APBB3, QARS1, FBLIM1, GSN, RBM6, H2AC25, SPCS2, PCNX1, DNAJC3, C1D, KHNYN, PLAU, ENDOV, MGLL, RPS24, TMED4, LURAP1L, BLOC1S5, GULP1, CDC27, PAAF1, PCGF1, RTF1, ZC3HC1, ZGRF1, PLEKHA1, KDELR2, HUWE1, BRWD1, SOCS6, CUEDC2, AKIRIN1, MRPS35, PPM1G, SLBP, ATP6V1G1, OGDH, NUDT2, ZNF329, SERINC1, PLAAT3, RIMS2, YWHAQ, C11orf68, KNSTRN, APPL2, HSPH1, PTDSS1, LPP, ARB2A, RXYLT1, HPS1, CCDC51, MNT, TRIM33, PLA2G4C, TXN2, PCCB, STX12, CHST14, PDCD6IP, SERBP1, RBSN, TAPBPL, MRPL52, SPCS3, TUBB4B, NINJ1, RASA3, SOX7, NUDC, PTPN13, PARD6B, OSBPL9, EIF4G2, NUCLEOLIN, MRPL32, CCNT1, RAPGEF1, ATP7A, CS, AOX1, WDR26, DDX6, TSEN54, SUV39H1, CFDP1, UQCC2, TMEM65, PAK1IP1, AFMID, SMDT1, METTL5, MEIOB, SAAL1, STX17, APRT, ADNP, FAM120AOS, ENG, ZSCAN29, EP400, DDI2, PPP1R15A, PUM3, SLC35C1, NCLN, ARL4C, CPNE3, CDK6, DNAJB11, COPRS, GADD45B, NDUFB1, ANXA5, LEPROTL1, CXCL6, SHKBP1, BCCIP, SAT2, SYS1, SRP72, KRIT1, PCNA, FUT6, ABHD13, RRP1, TFPI2, WDR55
Column: Table_3.xlsx-down-SYMBOL
Caption: Table 2  and liver cancer cell line (SK-hep-1: 1195 up-regulated and 1557 down-regulated, **Supplementary Table 3**)  Meticrane induced differentially expressed genes in SK-hep-1  Click here for additional data file

Genes (1195): ASXL2, ARPC5L, CD44, CPOX, EEF1A1, UBTD2, SEMA3D, CNOT7, SCYL1, OSBPL3, GGH, CCDC32, TFCP2, SRSF6, MOGS, GTF2E2, ATP5PO, PPP2R5E, ATP6V0E2, DNAL4, EIF3M, FNDC3B, DNAJC7, PON2, FAM234A, HDAC7, RALY, RNF170, AGPAT3, TMEM150A, CHCHD4, CYP2J2, PPM1D, TMEM135, MRPL1, TBPL1, BRK1, TXLNA, CCDC47, ASCC1, SLC43A3, PPIA, BRIX1, UTRN, ATG4B, HNRNPA0, SAR1A, SRPRA, SLC37A4, DBI, THOP1, NEK7, ALG10, PIK3CB, COMMD7, GTPBP8, SNX4, GSPT1, YBX3, PPP2R1B, LGALS8, IGF2BP1, PDK1, PIBF1, RPS28, MYL9, HMGN4, TRAPPC12, SRA1, TRIM44, FAM8A1, ARRDC3, USP9X, GCLC, MAGEF1, CHLSN, CALCOCO2, TOR4A, RALBP1, GIN1, IPO7, CLTA, ZNF132, PYGB, TMEM248, VEZF1, SUGP2, WDR89, MNS1, SERPINA1, SCD5, TLCD2, ENOX2, TMCC3, ATP5F1B, TM4SF1, SETD1B, SENP2, KIRREL1, MFHAS1, UQCRB, DHRS7B, PPIF, PET100, RPS26, RHBDL2, TMPO, ZBTB25, SEC31A, SPOCK1, LMNB2, BASP1, RPS19, LIMS1, MTF1, PDCD5, PID1, SMS, HNRNPM, SP2, SENP5, NOP10, CD40, JRKL, IDS, MPHOSPH10, ITGB8, RPL24, DDX60L, KLHL35, ADPRS, BCL7B, ERAP2, ZFAND6, ZNF346, ABRAXAS2, DYNC1H1, FAU, TRIM9, CCNJ, VPS36, ZBED4, AHCTF1, PYGL, MT-CO3, CTDSPL2, BCL2L12, BAIAP2L1, BAZ1B, RNF213, GLUD1, RUNX2, EGFR, ZMAT3, UBE2I, C1orf115, IL17RD, CENPK, AVL9, P4HA1, TRMO, STEAP2, STARD7, SEL1L3, FBXL15, GEMIN5, MDM2, SUPT7L, UBE2D4, ERRFI1, PLEKHA3, TNPO1, HNRNPH1, CAPZA2, PRELID3B, CCDC71L, EFTUD2, CES2, XPNPEP3, CSNK1A1, DDX11, ZNF217, MANBAL, DNAJC19, RPS8, DVL3, ENSA, PSTK, RUVBL2, ARHGEF11, MAU2, ZNF430, UBIAD1, SNX16, KIF3C, MLPH, SLC25A30, MSLN, TNFRSF10B, RIF1, MED21, FAM3A, DDX24, MYNN, USP54, OAS1, MCRIP1, ACTN4, ZNF639, RETSAT, CDK12, MED20, UBASH3B, ERP44, EFNA5, PHF23, SOX9, BAD, G0S2, DGCR2, NCAPD2, SFT2D1, GCNT2, NOAZFP, SEMA3A, FBXO8, INO80, LTN1, SLC1A5, S1PR3, IARS1, CMTM4, RBM15B, DERA, CCDC18, DUSP23, PRKCI, RNF34, PDE3B, YARS1, RAB21, INVS, RCN1, SCRN1, ACER3, CDC50A, BTN3A2, LSM3, DCDC2, PPP2R3A, SEPHS2, TOX4, TMEM200A, METTL26, RTN3, XRCC6, DTX2, BCL10, H1-0, ZNF345, ARPC3, SEMA3C, EMC10, LRRC23, C1QBP, ATRN, XPO7, RPL30, RPL21, CST3, ZFP3, RARS2, FMN2, DCUN1D5, GBX2, MYO6, MARS1, MRPL19, DLGAP4, FOCAD, TMEM268, TRMT13, AK5, CSNK2A3, RASIP1, SLC7A5, C14orf119, PMM2, POLM, CERT1, IWS1, CXXC5, SIKE1, SMURF2, A4GALT, COX5A, EDARADD, PLGRKT, FEZ2, COBLL1, PELO, RACK1, ZNF19, ME1, NSFL1C, BRAF, NSF, PTGIR, RNF185, PHF2, CRTC3, MAP4K4, SNRNP40, HDHD5, RMDN1, DNAJC8, FAM20C, IFIT2, KIN, PHRF1, IFT172, TINF2, CYFIP2, NR3C1, RAD21, GCLM, TIMP3, PTOV1, CUL4A, POMZP3, PHF6, RPS23, SLC38A1, LMAN2L, RPL9, TSPAN3, EDRF1, FAM161A, GPATCH11, OSGIN1, KCNG1, FNTA, ETS1, PGRMC1, AP4B1, TBCC, EIF2S3, TBC1D8B, DOHH, CNN3, MFSD8, NEK9, DRC9, UBAC1, ELOVL6, ITFG2, PRKRA, PSMB5, ELF1, ZNF596, HEATR6, HDAC2, CTSB, MSL2, UXS1, MAX, GARIN2, FAM110B, ABHD15, MITD1, SNRPN, BLTP1, HEXA, ERCC1, ZNF655, SARDH, SLC25A22, TEPSIN, MZT2B, FAM133B, AURKAIP1, MRPL34, KIFC3, ST8SIA6, ESD, CHD9, NDUFB3, SLC25A43, SEC14L2, PNKD, CCT3, FLVCR2, EIF1B, RBM42, COPS6, RPS3, WHAMM, TRIM25, GPX1, MBD2, ZFP28, TPX2, TMEM245, UBAP2, ALAS1, CFLAR, EIF2B4, LRP10, ACBD3, TUBA1A, KAT6A, SMARCAL1, PITX1, ZNF281, SAT1, UTP23, SPPL2A, RAD51C, MRPS34, PRPF18, AQR, TP53I3, ACTR1B, ARAF, DKK3, MBNL1, SLC38A10, PRRX2, LNPEP, MMADHC, SDHAF1, ARMC9, NDUFAB1, OLFML2A, EIF2AK2, ZNF609, FGF2, CKAP2L, CYP27C1, ZBTB10, BEND6, RAN, SAP130, PDS5A, AAGAB, PSMB2, UST, OSTF1, PSMB1, GLO1, MANEAL, PLEC, APMAP, EIF2S1, SETD9, MXD4, KARS1, PCDH9, PXK, UQCC3, SCFD2, ADCY3, ITGA1, CHD6, LAMP1, FUCA2, PXDN, FCF1, ROMO1, FBF1, RPS6KA4, PPP3CA, SLC25A3, COX10, TARS2, OGFRL1, CUL1, NEDD1, PTGES3, MFF, NTAQ1, NOS3, MRFAP1L1, KLHL2, FXR1, ANKIB1, DNAJB12, CAAP1, TMEM14B, CSTB, VMA22, BTF3L4, OSBPL11, TTC33, CBL, DDX55, WBP11, LGALS1, XRCC1, HP1BP3, TMEM170A, USP33, SH3BGRL3, MIPEP, EPB41L5, ADAMTSL5, CRCP, NEDD4L, PTGR3, ATP5MC2, SPPL3, HMOX1, LARP1, PTBP3, TMEM263, SPATA2, PUS3, HSPA4, MCUB, CKB, GUSB, TMEM221, HMGCR, COX7A2L, ZNF551, TLCD4, ADAMTS1, ECI2, ADA, RBM3, COL6A2, HMGA2, SERAC1, NPC1, LDLRAD3, CABLES2, SEC61G, SEPTIN2, SMARCD1, YWHAE, NMI, UFC1, NFIB, ANKZF1, RBMS1, MCL1, C22orf39, BTG1, LYST, CYP20A1, C6orf89, NFYA, KNOP1, ARIH1, CNKSR3, VHL, TFAP4, KRABD4, SDHAF2, DENND11, TRMT5, SEPTIN11, REPIN1, WASHC2C, PLCD3, FUT8, PGM1, EIF3I, UBE2K, HMGB1, ZNF227, KMT2E, CAST, PEX13, UBA5, GXYLT1, TCF7L1, TYMP, EPHA2, GATA4, CNBP, ZBTB39, UAP1, HPS4, PSMC5, CIITA, MTARC2, RPAP3, ZC3H13, MRFAP1, TMEM9B, UBE2A, ALKBH2, NPLOC4, NACA, ANKRD11, RTRAF, RAVER2, CDC37, QNG1, SEPTIN10, PTBP1, SEPTIN9, PRCP, BBC3, MED4, THAP5, TCERG1, KIF2A, GRK5, PUM1, EEFSEC, EMD, HAT1, ZNF264, NSRP1, DNAJB9, IPO5, TPM2, PPM1A, KAT7, BZW2, HSPA13, ARHGAP5, TBC1D32, RAD18, UCK2, ERLEC1, PDCD11, ATP6V1D, TIMP1, FOXF2, PLAUR, IMPACT, ARPC2, ACBD5, RBM20, NHLRC1, PTPRK, HAPSTR1, SMYD2, PRPF8, ETFB, TLK1, SEC22A, DCP1A, NCOA6, ZKSCAN2, UTP3, SLC25A44, TDRD7, MIEF2, GMFB, RGS5, PPP3R1, ANKRA2, CNIH1, GNPDA1, GABBR2, ASH2L, MYL12A, GDI2, SND1, PRPF38A, GNB1, PFDN4, OLFM1, FBXO42, NGLY1, HSPBP1, MTA2, DSG2, ELOVL5, SLC30A5, UBXN2B, DYNC1I2, GPT2, SLC35F2, PVR, ACSL1, HILPDA, PIGT, TUT4, LETMD1, RAB11FIP1, TMEM205, RBM14, TAF5L, SIX4, BABAM2, PTPN1, APBB1, GOLGA1, ABITRAM, LAMTOR3, BCL7C, MRPL18, TBL1XR1, DPYSL3, SEC61B, PHF19, SNX27, PRPF6, NR1D2, RPL31, CCDC50, MIX23, LZTR1, ADGRL2, CEP83, CHST10, CRIM1, RPS16, C1orf53, RRAGC, ZNF322, NOSIP, TATDN2, MAP2K4, RBM38, TSPAN7, CASP4, ARL4D, G6PD, ANO6, ACTR5, ABLIM3, RHBDD2, FBXO11, EPRS1, USP36, VPS28, RASSF3, GRAMD4, UBE2Q2, MDH2, RAC1, SLC35D2, RICTOR, TFPI, SF3B6, CD109, LAGE3, PGAP1, GNL3L, DNAJB4, LYPLA1, PRDM1, ADPGK, CCDC80, FBXO22, TGOLN2, PPP1R3B, BCORL1, PCYOX1, SOBP, DUT, KDM2A, PHACTR4, CWC25, NUFIP1, GKAP1, CFL1, COPS4, MSH2, VAPB, STX7, SKA3, CHMP4A, ELOF1, BKGD, CDC42EP4, MSANTD4, ZDHHC3, RDX, HES1, HELQ, TJAP1, B9D2, ZNF268, PRPF19, RNF24, USO1, FBXL5, NDUFB2, RBFOX2, SPG7, RPL37, FBXO4, PHF10, YWHAH, SMARCE1, FOXK1, URI1, SGO2, ELF3, NDFIP1, TRUB2, ABCB9, TAF8, TMSB10, RFLNB, FLNC, MRPL58, CC2D1A, TECPR1, LRRIQ1, SQLE, NDUFS8, API5, SPTY2D1, RSPRY1, UPF3B, ANKRD36C, RNASEH2C, RGMB, MMGT1, NECTIN2, CXorf38, SELENOS, DYRK2, ATP6V1F, DNAJC17, PPM1B, TMEM164, TXNDC17, RRAS, METTL9, POC1B, EXOC5, PTPN21, MIER1, LIX1L, CNOT9, NPHP1, OPTN, PIH1D1, DUSP1, EIF2A, OSER1, RAB39B, SUSD1, FER, CYLD, FZD6, GTF2A1, NIPA1, PSMB3, AK2, HM13, MTHFD1L, SORT1, MIIP, ANKRD17, EIF3B, HSCB, ATP6V0A2, RPS27, NKAP, TRIM69, NDUFA9, SLC66A3, APBB1IP, ATF4, MTCH1, ANAPC11, TYSND1, PMVK, PPP1R7, DTNBP1, MT1E, ACAT1, HSP90AA1, ETV1, SLC39A10, SLC2A1, CDC42EP1, USP34, ACTR2, KPNA6, ZNF407, RPP25, BTN3A1, TMX3, S100A16, CREG1, LRPAP1, JDP2, ABCD1, LARP4, WDR53, SUCLG1, NAA20, CDC42EP3, AHSA1, ATPSCKMT, RAB27A, MACROD1, VDAC3, MIGA1, ZNF250, SON, PSME1, MTDH, SEC61A1, METTL2B, SSB, CLASP1, OCIAD2, NLRP2, FBXL20, DCK, AHNAK2, SRGN, EXT1, YKT6, ASF1A, HNRNPU, THBD, MRPS9, NAB2, KLF16, EIF2AK1, RABGGTA, STARD3NL, NSD2, CLPTM1L, H2AZ1, LITAF, TEX2, TOLLIP, MDH1, POMP, POLR2G, PSMB6, TCEAL8, CNTROB, FLII, GATAD2B, FUBP3, NCK1, NR2F2, XPO1, NCOA4, SNW1, STOM, PDPR, CFAP68, MRPL45, SF3B4, EPS15, BUD23, UMAD1, SRGAP1, IFI16, GSTP1, TBC1D2, HACL1, GNPTAB, NABP1, TAOK1, NDUFAF2, GPR39, PDZD11, REST, GPR153, GPAT4, QRSL1, SYNJ2, CCDC167, DDX19A, NDUFV1, MAN1A1, VRK3, CAMTA2, PROS1, ZNF319, SNX2, PTPN2, KLF7, HHEX, DEAF1, SLTM, NIPAL1, UGGT1, NUDT1, CKS2, ECE1, NAPEPLD, TEDC2, WTAP, ALPK1, KDELR1, HACD1, HPS6, C7, ZNF25, VDAC1, SPRY4, MBOAT7, MAVS, RAPGEF2, HMGN1, SOWAHC, FH, ZNF776, RABL2A, TLNRD1, SMIM15, SNX3, MRPL10, EEF2KMT, SENP7, OTUD5, TUT7, CBX5, MAGED2, TIGD2, USF2, TIMM8A, MACROH2A1, RABL6, EXOSC6, PARK7, BATF3, LIMD1, ILRUN, ZNF263, TNFRSF1B, PRP4K, DET1, AHCYL1, ZBTB6, ARHGEF9, HSPBAP1, CANX, RNF10, LTA4H, NIT2, TMEM138, ABCC2, FBXO5, VPS35L, EGR1, QSER1, ULK3, NDUFB4, MRPL15, MARVELD1, SCML1, CLTB, INSYN2B, TTLL12, VANGL1, VKORC1, DRAP1, CHD2, ANKRD9, BCKDK, MED1, NOC3L, CPSF2, DSCC1, ILF3, ZDHHC9, USP12, ZNF674, SRC, MICAL3, CRK, FAM217B, ADAMTS6, PSMD5, ACLY, TMLHE, CHD1, TBK1, CCT8, PPP2R1A, PCBD1, FAM174B, WDR37, SLC35A2, ZNF579, MBNL2, TMTC3, BTRC, COTL1, SMYD3, MTSS2, AHI1, HNRNPF, FAH, CSNK2A1, CPT1A, SLC2A6, GLE1, TPCN1, TBC1D24, UPF2, CPEB4, ZNF141, GCC1, MEX3A, AGPAT5, PHLDA3, SLC7A11, CPSF3, RTTN, YIPF3, RAP1GDS1, TMCO1, FCHSD2, PLS3, MTIF3, SKP1, RFC1, RWDD1, HERC5, CBX8, MAPK9, ZNF236, CCDC142, SLC25A28, MCFD2, ENO1, SFXN2, ZNF619, CHD8, SELENOO, TLN1, SNX7, DESI2, HDLBP, SLC49A4, ARPC1A, RANBP9, SMARCC1, EIF4H, MAN2B2, FBRS, PSAP, SDC3, ALKBH3, OCIAD1, VPS35, ITGA5, PPP2R5C, PMM1, SGK3, MAPK1IP1L, SYNJ2BP, TMBIM1, SPTBN1, UBE4A, UBR3, LRP6, ESYT1, S100PBP, RPL27, SLC35E2B, FOXRED1, ITPK1, SMC2, GAS2L1, SNAPC1, SCMH1, ORAI1, SLC16A2, TRIM22, RFXAP, RPA1, RPL15, ZNF276, TAF7, CDC123, PIGM, SEL1L, CEP55, RER1, BCAR3, LAMB3, WASF3, AKT3, CPNE2, BCL3, SCRIB, STRADB, BCAS4, SLAIN2, VPS41, MEIS2, DPY30, SASH1, YIPF1
Column: Table_3.xlsx-up-SYMBOL

Genes (23): CFHR3, RAMP3, CYP2C9, SLC2A2, LIMS2, G6PC1, PSD4, PPARGC1A, CPS1, MTARC2, PDE2A, AFM, GOT2, SLC22A1, SOCS2, LCAT, CFHR4, DNASE1L3, CLEC3B, UPB1, EMCN, ADH4, SPP2
Column: Table_5.xlsx-HR_1-gene
Caption: Table 4  and HCC (high risk genes: n=469 and low risk genes: n=23; **Supplementary Table 5**)  Survival-related genes in HCC  Click here for additional data file

Paper: PMC10235775 (part 3 of 3)
